Source: Rummagene, which extracts columns of genes from supplementary tables. Genes are given as human symbols even where the study used another organism, and not in the table's order.

Genes (5): MSH5 C6orf47 CLIC1 BAG6 GPANK1
Column: 12966_2021_1213_MOESM2_ESM.docx-44-G1
Caption: instrument employed in the UK General Household Survey [41, 42]. See Appendices A and **B**  Additional file 2 : Appendix B. Household Survey

Paper: PMC8557552
